Paper: PMC6520785
Source: Rummagene, which extracts columns of genes from supplementary tables. Genes are given as human symbols even where the study used another organism, and not in the table's order.

Column: marinedrugs-17-00229.nxml--Position_1
Genes (10): F10 F9 F7 F8 F5 F11 ATP5PF F12 F2 F3
